Paper: PMC9360471
Source: Rummagene, which extracts columns of genes from supplementary tables. Genes are given as human symbols even where the study used another organism, and not in the table's order.

Column: EXCLI-21-814-s-001.xlsx-Supplementary_Table_1-Supplementary_Table_1_MAFs_and_C-scores_of_genetic_variation_of_XRCC1_XPC_PPPP1CA_SOD1_and_TERT
Caption: Supplementary information
Genes (5): PPP1CA SOD1 TERT XPC XRCC1
